Paper: PMC12378236 (part 9 of 16)
Source: Rummagene, which extracts columns of genes from supplementary tables. Genes are given as human symbols even where the study used another organism, and not in the table's order.

Column: 41467_2025_62523_MOESM11_ESM.xlsx-Fig_6a-c-Unnamed_24
Genes (930): A1BG, ABCG1, ABHD17A, ABI3, ABLIM1, ABRACL, ACAP1, ACTB, ACTG1, ACTR2, ACTR3, ADA, ADA2, ADAM10, ADAM19, ADAM28, ADAM8, ADGRE5, ADORA2A, AFF3, AIF1, AKAP13, AKNA, ALOX5AP, ALYREF, ANKRD44, ANP32A, ANP32B, ANP32E, ANXA6, AOAH, APBB1IP, APOBEC3G, APRT, AREG, ARF6, ARHGAP15, ARHGAP25, ARHGAP30, ARHGAP4, ARHGAP45, ARHGAP9, ARHGDIB, ARHGEF1, ARHGEF6, ARID4B, ARL4C, ARMH1, ARPC1B, ARPC2, ARPC3, ARPC4, ARPP21, ARRB2, ARRDC2, ATF7IP, ATM, ATP2A3, ATP5F1E, ATP5MC2, ATP5MG, ATP8A1, B2M, BACC1, BACH2, BANK1, BATF, BAX, BBLN, BCL11A, BCL11B, BCL2, BCL2A1, BCL2L11, BID, BIN2, BIRC2, BIRC3, BLNK, BMP2K, BTG1, BTK, C1QBP, CACYBP, CAMK4, CAP1, CAPG, CAPZA1, CARD11, CARD16, CARMIL2, CASP8, CBLB, CBX3, CCDC69, CCDC88A, CCDC88B, CCL4, CCL5, CCND2, CCND3, CCNI, CCR6, CCR7, CCR9, CD19, CD1A, CD1B, CD1E, CD2, CD22, CD247, CD27, CD28, CD2AP, CD300A, CD37, CD38, CD3D, CD3E, CD3G, CD4, CD44, CD48, CD5, CD52, CD53, CD55, CD6, CD69, CD7, CD72, CD74, CD79A, CD79B, CD80, CD82, CD83, CD84, CD86, CD8A, CD8B, CD96, CD99, CDC42, CDC42SE1, CDC42SE2, CDCA7, CDK17, CDK2AP2, CDK6, CDKN1B, CDT1, CDV3, CELF2, CENPF, CEP350, CERS6, CFL1, CHD1, CHD2, CHD4, CHI3L2, CHST11, CIB1, CIITA, CKLF, CLEC2B, CLEC2D, CLIC1, CMC1, CMTM6, CMTM7, CNDP2, CNN2, CNOT6L, CNPY3, CNTRL, CORO1A, CORO7, COTL1, COX4I1, COX5A, COX7C, CREM, CRLF3, CRTAM, CRYBG1, CSK, CST7, CTCF, CTSC, CTSS, CTSW, CXCR3, CXCR4, CXCR5, CYB561A3, CYBA, CYBB, CYBC1, CYFIP2, CYLD, CYRIA, CYRIB, CYTH1, CYTH4, CYTIP, DAPP1, DAZAP1, DAZAP2, DBNL, DCK, DCP2, DDIT4, DDX24, DDX39A, DDX3X, DDX46, DDX5, DDX6, DEF6, DENND1B, DENND1C, DENND2D, DGKA, DGKZ, DHFR, DIAPH1, DNM2, DNMT1, DNTT, DOCK10, DOCK2, DOCK8, DOK2, DPP7, DUSP10, DUSP2, DUSP4, DUSP5, EBI3, EDEM1, EEF1A1, EEF1B2, EEF1D, EEF1G, EFHD2, EIF3F, EIF3H, EIF5A, ELF1, ELMO1, EMB, EML4, ENO1, EPB41, EPC1, EPSTI1, ERAP2, ERICH1, ERP29, ETS1, EVI2A, EVI2B, EVL, EWSR1, EZR, FAM107B, FAU, FCER1G, FCHSD2, FCMR, FCRL3, FCRLA, FEN1, FERMT3, FGD3, FLI1, FLT3, FMNL1, FMNL3, FNBP1, FNBP4, FSCN1, FXYD2, FXYD5, FYB1, FYN, G3BP2, GAPDH, GATA3, GBP5, GCC2, GDI2, GIMAP4, GIMAP7, GLCCI1, GLIPR1, GMFG, GMIP, GNA13, GNA15, GNAI2, GNG2, GNLY, GNPTAB, GPBP1, GPR174, GPR18, GPR183, GPR65, GPRIN3, GPSM3, GRAP2, GRB2, GRK2, GRK6, GRSF1, GTF3A, GYPC, GZMA, GZMB, GZMM, H1-10, H1-2, H1-3, H1-4, H1-5, H2AC11, H2AC16, H2AZ1, H2AZ2, H3-3A, H3C2, H3C4, H4C3, HCLS1, HCST, HDAC1, HELLS, HINT1, HLA-A, HLA-B, HLA-C, HLA-DMA, HLA-DMB, HLA-DPA1, HLA-DPB1, HLA-DQA1, HLA-DQA2, HLA-DRA, HLA-DRB1, HLA-DRB5, HLA-E, HLA-F, HMGA1, HMGB1, HMGB2, HMGN1, HMGN2, HNRNPA0, HNRNPA1, HNRNPA2B1, HNRNPC, HNRNPD, HNRNPDL, HNRNPH1, HNRNPK, HNRNPL, HNRNPU, HOPX, HPCAL1, HSH2D, HSP90AA1, HSPA8, HSPD1, HSPH1, HVCN1, ICAM3, ICOS, ID2, IDH2, IER5, IFI44L, IFITM1, IGFLR1, IKZF1, IKZF2, IKZF3, IL10RA, IL16, IL21R, IL27RA, IL2RB, IL2RG, IL7R, ILF3, INPP5D, IQGAP1, IQGAP2, IRAG2, IRF4, IRF7, IRF8, ISG20, ITGA4, ITGAE, ITGAL, ITGB2, ITK, ITM2A, ITPKB, ITPR2, IVNS1ABP, JAK1, JAK3, JAML, JARID2, JCHAIN, JPT1, KCNAB2, KDM2B, KDM5A, KIF2A, KLHL6, KLRB1, KLRC1, KLRC2, KLRD1, KLRF1, KLRK1, KPNA2, KPNB1, LAIR1, LAMP3, LAPTM5, LAT, LAT2, LBR, LCK, LCP1, LCP2, LDHB, LDLRAD4, LEF1, LEPROTL1, LGALS9, LIMD2, LIME1, LMNB1, LNPEP, LPXN, LRRFIP1, LSM4, LSP1, LTA, LTB, LY9, LYN, LYST, M6PR, MACROH2A1, MAD1L1, MAL, MALT1, MAN2B1, MAP3K8, MAP4K1, MAP4K4, MAPK1IP1L, MAPKAPK3, MAPRE2, MARCKSL1, MATK, MAZ, MBNL1, MBP, MCM3, MCM5, MCM6, MCM7, MCUB, MDFIC, MDM4, METRNL, MFNG, MGAT4A, MIS18BP1, MKI67, MKNK2, MOB1A, MOB1B, MS4A1, MSI2, MSL2, MSL3, MSN, MTF2, MYB, MYBL2, MYCBP2, MYH9, MYL12A, MYO1G, MYO9B, MZB1, N4BP2, NAP1L1, NAP1L4, NCF1, NCF4, NCKAP1L, NCOA3, NCOR2, NECAP2, NFKB1, NFKBID, NGLY1, NHERF1, NIBAN3, NIN, NKG7, NONO, NOP58, NPM1, NR3C1, NR4A2, NR4A3, NSD2, NSF, NSMCE3, NUB1, NUCB2, NUCLEOLIN, NUDT1, NUP210, NUSAP1, OAZ1, OCIAD2, OGA, OGT, OSTF1, OTULIN, OXNAD1, P2RX5, P2RY10, P2RY8, PABPC1, PAG1, PAK2, PARP1, PARP15, PARP8, PARVG, PAXX, PBXIP1, PCBP1, PCBP2, PCLAF, PDCD4, PDE3B, PDE4B, PDE4D, PDE7A, PDS5A, PFN1, PGK1, PHACTR1, PIK3AP1, PIK3CD, PIK3CG, PIK3IP1, PIK3R5, PIM2, PIP4K2A, PITPNC1, PKN1, PLAC8, PLCG2, PLD4, PLEK, PLEKHA2, POLD4, POU2F2, PPM1G, PPM1K, PPP1CA, PPP1R14B, PPP1R16B, PPP1R18, PPP1R2, PPP4R3A, PPP6R1, PREX1, PRF1, PRKACB, PRKCB, PRKCH, PRKCQ, PRPF38B, PRPF40A, PRR13, PRRC2C, PSD4, PSMA5, PSMA6, PSMB10, PSMB8, PSMB9, PSME1, PSME2, PSTPIP1, PTBP3, PTCRA, PTDSS1, PTGER4, PTK2B, PTMA, PTP4A2, PTPN1, PTPN2, PTPN22, PTPN6, PTPN7, PTPRC, PTPRCAP, RAB11FIP1, RAB29, RAB8B, RABGAP1L, RAC2, RACK1, RAD21, RAG1, RAG2, RALGPS2, RALY, RAN, RANBP2, RAPGEF6, RASA2, RASAL3, RASGEF1B, RASGRP1, RASGRP2, RASSF2, RASSF5, RBBP4, RBM3, RBM38, RBM39, RCAN3, RCSD1, REL, RESF1, RETREG1, RFTN1, RGCC, RGS1, RGS10, RGS19, RGS2, RHOF, RHOG, RHOH, RIN3, RIPOR2, RNASE6, RNASEH2B, RNASET2, RNF125, RNF138, RNF166, RNF213, RPL10, RPL11, RPL12, RPL13, RPL13A, RPL15, RPL18, RPL18A, RPL19, RPL21, RPL22L1, RPL23A, RPL26, RPL27, RPL27A, RPL28, RPL29, RPL30, RPL31, RPL32, RPL34, RPL35, RPL35A, RPL36A, RPL37, RPL39, RPL4, RPL9, RPLP2, RPS12, RPS13, RPS14, RPS15, RPS15A, RPS16, RPS17, RPS18, RPS19, RPS2, RPS20, RPS21, RPS23, RPS24, RPS25, RPS26, RPS27, RPS27A, RPS28, RPS29, RPS3, RPS3A, RPS4X, RPS4Y1, RPS5, RPS6, RPSA, RUBCN, RUNX3, S1PR1, S1PR4, SAMD3, SAMD9, SAMD9L, SAMSN1, SARAF, SASH3, SATB1, SCAI, SCML4, SEC61B, SELENOH, SELL, SELPLG, SEMA4D, SEMA7A, SEPTIN1, SEPTIN6, SEPTIN9, SERP1, SERPINB9, SET, SF1, SF3A1, SF3B1, SFPQ, SH2D1A, SH2D2A, SH3BGRL3, SH3KBP1, SH3TC1, SHKBP1, SIAH2, SIDT1, SIPA1, SIRPG, SIT1, SKAP1, SKAP2, SLA, SLA2, SLAMF1, SLAMF7, SLC15A4, SLC20A1, SLC25A5, SLC2A3, SLC38A1, SLC7A5, SLC7A6, SLFN5, SMAP2, SMARCA5, SMARCC1, SMC1A, SMC4, SMCHD1, SMIM24, SMPD3, SNRPB, SNX10, SNX20, SOCS1, SOX4, SP110, SP140, SPCS3, SPI1, SPIB, SPN, SPOCK2, SRGN, SRRM1, SRSF2, SRSF3, SRSF5, SRSF7, SSH2, ST6GAL1, ST8SIA4, STAP1, STAT1, STAT4, STAT5A, STK10, STK17A, STK17B, STK4, STMN1, STRBP, STT3B, STXBP2, SUN2, SUZ12, SWAP70, SYNGR2, SYNRG, SYTL3, TACC3, TAF10, TAF15, TAF1D, TAGAP, TAMALIN, TANK, TAOK3, TAP2, TAPBP, TBC1D10C, TBC1D4, TCF7, TCIRG1, TENT5C, TESPA1, TFDP2, TGFB1, THEMIS, THEMIS2, TIGIT, TKT, TLE5, TMA7, TMC6, TMC8, TMEM123, TMEM131L, TMIGD2, TMPO, TMSB10, TMSB4X, TNFAIP3, TNFAIP8, TNFRSF14, TNFRSF18, TNFRSF1B, TNFRSF4, TNFRSF9, TNIP1, TOX, TOX2, TPM3, TRABD, TRAF1, TRAF3IP3, TRAF5, TRANK1, TRAPPC1, TRAPPC10, TRAT1, TRIM22, TRIM28, TSC22D3, TSEN54, TSPAN33, TSPYL2, TTC7A, TUBA1B, TUBA4A, TXK, TYMS, TYROBP, UBA52, UBALD2, UBE2D2, UBE2F, UBE2L6, UBXN1, UCP2, UHRF1, UNC93B1, USP15, USP3, USP36, UVRAG, UXT, VAMP8, VAV1, VAV3, VOPP1, VPS13C, VPS37B, WAS, WDFY4, WIPF1, XCL1, XCL2, YPEL5, YWHAB, YWHAZ, ZAP70, ZBTB1, ZC3H7A, ZC3HAV1, ZFP36L2, ZNF292, ZNF331

Column: 41467_2025_62523_MOESM11_ESM.xlsx-Fig_6h_top-Cluster_marker_regulons_according_to_scaled_AUC_scores_from_SCENIC_in_induced_cells
Genes (47): ARID3A, BCLAF1, BMAL1, BRCA1, DMBX1, E2F1, E2F5, EMX1, EZH2, FOXA2, FOXC1, FOXE1, GATA6, HDAC2, HESX1, HMGA1, HMGA2, HMGB1, HMGB2, HMGB3, HMX2, HOXB1, HOXB2, LAS1L, MAZ, MYEF2, NKX2-3, NKX2-5, NR0B1, OTX1, OTX2, RAD21, RARB, SIX3, SOX11, SOX12, SOX17, SOX3, SOX4, TCF4, TCF7L1, TCF7L2, TEAD2, TFAP2B, TLX1, YBX1, ZFP42

Column: 41467_2025_62523_MOESM11_ESM.xlsx-Fig_6h_top-Unnamed_3
Genes (57): ALX1, ARID3A, BARX2, BCLAF1, BMAL1, BRCA1, E2F1, E2F5, EMX1, EZH2, FOXC1, FOXE1, FOXF2, FOXJ1, FOXL2, FOXP1, GATA6, HDAC2, HMGA1, HMGA2, HMGB1, HMGB2, HMGB3, HOXB1, HOXB2, HOXB5, ISL2, JDP2, LAS1L, MAZ, MYCN, MYEF2, NR0B1, NR2F2, OTX2, PITX1, RAD21, RARB, SIX2, SIX3, SOX11, SOX15, SOX17, SOX2, SOX21, SOX3, SOX4, TCF21, TCF4, TCF7L1, TCF7L2, TEAD2, TEAD4, TFAP2B, TFAP2C, TLX1, YBX1

Column: 41467_2025_62523_MOESM11_ESM.xlsx-Fig_6h_top-Unnamed_6
Genes (65): ALX1, ARID3A, BARX2, BCLAF1, BMAL1, BRCA1, E2F5, EMX1, EZH2, FOXA2, FOXC1, FOXE1, FOXF2, FOXJ1, FOXL2, FOXN4, FOXP1, FOXP2, FOXP4, GATA2, GATA3, GATA5, GATA6, GLI2, HDAC2, HMGA1, HMGA2, HMGB1, HMGB2, HMGB3, HOXA3, HOXB1, HOXB2, HOXB4, HOXB5, ISL1, ISL2, LAS1L, MAZ, MYEF2, NR0B1, NR2F2, PATZ1, PITX1, PRRX2, RAD21, RARB, RUNX2, SIX2, SMAD7, SOX11, SOX12, SOX15, SOX2, SOX21, SOX4, TCF21, TCF4, TCF7L2, TEAD2, TFAP2B, TFAP2C, TFAP4, TLX1, YBX1

Column: 41467_2025_62523_MOESM11_ESM.xlsx-Fig_6h_top-Unnamed_9
Genes (21): CREB5, DMRT3, EGR2, EGR3, FOSB, FOXG1, FOXN4, FOXP1, GATA3, GATA5, HSF4, KLF6, MESP1, PPARD, PRDM16, SIX1, SIX2, SMAD7, TFAP4, ZFP42, ZNF467

Column: 41467_2025_62523_MOESM11_ESM.xlsx-Fig_6h_top-Unnamed_12
Genes (50): ASCL2, BCL3, BHLHE40, CEBPD, CREB3L1, CUX1, DBP, EGR1, EGR2, EGR3, ETV6, FOS, FOSL1, FOSL2, FOXK1, FOXO1, FOXO3, FOXO6, GABPA, HBP1, HES2, HIC1, HLF, HSF4, IRF1, IRF6, JUN, JUNB, KLF10, KLF13, KLF2, KLF7, KLF9, KMT2A, MAF, NFE2L2, NFIC, NFIX, NFKB1, NFKB2, RCOR1, RELB, REST, SIX1, SMAD9, SREBF1, STAT3, STAT5A, STAT6, TEF

Column: 41467_2025_62523_MOESM11_ESM.xlsx-Fig_6h_top-Unnamed_15
Genes (52): ATF3, ATF5, BACH2, BCL3, BHLHE40, CEBPD, CREB3L1, DDIT3, EGR1, EGR2, EGR3, ELK3, ETS1, FOS, FOSL2, FOXO6, FOXQ1, GLIS2, HBP1, HES2, HMX2, HSF4, IRF6, IRF7, IRF9, IRX6, JUN, JUNB, JUND, KLF10, KLF2, KLF6, KLF7, MAFF, MXI1, MYC, MYLK, NFE2L2, NFIC, NFIX, NFKB2, PAX9, POU3F1, PRDM16, RARA, RARG, RUNX1, SMAD7, STAT3, TFAP2A, TP63, TP73

Column: 41467_2025_62523_MOESM11_ESM.xlsx-Fig_6h_top-Unnamed_18
Genes (50): ATF3, BCL6, CEBPA, CEBPB, CEBPD, CREB3L2, DDIT3, DMRT3, EGR2, EGR3, ELF1, ELF3, ELF5, FOSB, FOSL1, FOXQ1, GATA3, GRHL1, GRHL3, HBP1, HES2, HOXA4, HSF4, IRF5, IRF9, JUN, JUND, KLF4, KLF5, KLF6, MAFF, MAFK, MESP1, MYC, NPDC1, OVOL1, OVOL2, PAX9, PPARD, RARA, RUNX1, RXRA, SOX15, TFAP2A, TFAP2C, TFAP4, TFF3, XBP1, ZBTB7A, ZFP42

Column: 41467_2025_62523_MOESM11_ESM.xlsx-Fig_6h_top-Unnamed_21
Genes (40): ARID3A, BARX1, CEBPA, CEBPB, CREB3L2, DDIT3, ELF3, ELF5, FOSB, FOXA1, FOXA2, FOXE1, FOXQ1, GRHL1, GRHL3, HBP1, HOXB5, IRF5, JDP2, JUND, KLF4, KLF5, KLF6, KLF8, MAFF, MAFK, NPDC1, OVOL1, PITX1, RXRA, SNAI1, SOX15, SOX2, SOX21, TFAP2A, TFAP2C, TFAP4, TFF3, XBP1, ZBTB7A

Column: 41467_2025_62523_MOESM11_ESM.xlsx-Fig_6h_top-Unnamed_24
Genes (59): ATF3, ATF5, BACH2, BARX1, BHLHE40, CEBPA, CEBPB, CREB3L1, DDIT3, EGR2, ELK3, ERF, ETS1, ETV4, FOXA1, FOXQ1, GLI1, GLIS2, GRHL3, HBP1, HES2, HMX2, HOXB5, IRF5, IRX4, JUN, JUNB, JUND, KLF10, KLF4, KLF5, KLF6, KLF8, MAFF, MEF2A, MSX2, MXI1, MYC, MYLK, NFATC4, NFE2L2, NR3C1, PAX9, PITX1, POU3F1, RARA, RARB, RARG, RELA, RXRB, SMAD7, SOX15, SOX2, SOX21, TFAP2A, TFAP4, TFF3, TP63, TP73

Column: 41467_2025_62523_MOESM11_ESM.xlsx-Fig_6h_top-Unnamed_27
Genes (44): ATF3, ATF5, BACH2, BARX1, CEBPA, CEBPB, DDIT3, ERF, ETS1, ETV5, FOSL2, FOXA1, FOXQ1, GLI1, GRHL3, HBP1, IRF5, IRX1, IRX4, JUND, KLF4, KLF5, KLF6, KLF8, LEF1, MEF2A, MEF2C, MSX2, MXI1, MYC, MYLK, NR3C1, POU3F1, RARA, RARB, RARG, RELA, SOX15, TFAP2A, TFAP2B, TFAP2C, TFAP4, TP63, TP73

Column: 41467_2025_62523_MOESM11_ESM.xlsx-Fig_6h_top-Unnamed_30
Genes (55): ATF3, ATF5, BMAL1, CEBPA, CEBPB, CREB3L2, DDIT3, EGR2, ELF1, ELF3, ELF5, ERF, ETS1, ETV3, FOSB, FOSL1, FOXA1, FOXN3, FOXQ1, GRHL1, GRHL3, HBP1, HES2, HMX2, HOXA4, IRF5, IRX4, JUN, JUND, KLF4, KLF5, KLF6, KLF8, LEF1, MAFB, MAFF, MEF2C, MXI1, MYC, NFATC2, OVOL1, POU3F1, RARA, RARG, RELA, RXRA, SOX15, SOX9, TFAP2A, TFAP2C, TFAP4, TFF3, TP63, XBP1, ZBTB7A

Column: 41467_2025_62523_MOESM11_ESM.xlsx-Fig_6h_bottom-Cluster_marker_regulons_according_to_scaled_AUC_scores_from_SCENIC_in_primary_thymic_stroma
Genes (29): BHLHE41, CEBPA, DBP, DLX5, E2F3, ELK4, FOXN3, FOXO3, HDAC8, HIC1, HSF4, MAF, MXD4, NFKB1, PAX1, POLR2A, PPARGC1A, REST, RFX5, RREB1, SOX6, SOX7, SP1, SREBF1, TBX3, ZNF440, ZNF780B, ZNF836, ZNF91

Column: 41467_2025_62523_MOESM11_ESM.xlsx-Fig_6h_bottom-Unnamed_3
Genes (48): ANXA1, ATF3, BACH1, BACH2, BCL3, CEBPD, CREB5, EGR1, EGR2, EGR3, ERF, ETS1, FOS, FOSB, FOSL1, FOSL2, FOXP1, GABPB1, GLIS2, HIC1, HIVEP1, HMGA2, IKZF2, IRF1, JUN, JUNB, JUND, KLF10, KLF5, MAFB, MAFF, MYB, MYC, NFATC2, NFE2L2, NFIL3, NFKB2, PAX1, PBX3, PRNP, REL, RELA, SIX2, SOX15, SRF, TGIF1, TP63, ZNF281

Column: 41467_2025_62523_MOESM11_ESM.xlsx-Fig_6h_bottom-Unnamed_6
Genes (42): ARID5A, BATF, BCL3, BHLHE40, BMAL2, CD59, CEBPB, CREB3L1, DLX5, EHF, ELF1, ELK3, ETV6, ETV7, FANK1, GATA6, GLI3, GRHL3, GTF2B, HES1, HIVEP3, IRF7, IRF8, IRX3, KLF4, MAF, NFIL3, PRRX1, PURA, RELA, RELB, SMAD1, SOX15, SOX9, SP4, SP6, SPIB, STAT1, STAT2, TFAP2C, TP73, XBP1

Column: 41467_2025_62523_MOESM11_ESM.xlsx-Fig_6h_bottom-Unnamed_9
Genes (62): ANXA1, ATF5, BARX2, BATF3, CD59, CEBPA, CEBPG, CREB1, CREB3L1, CREB3L2, DLX5, E2F3, EHF, ELF3, EN1, FOXN3, GRHL1, GRHL3, HDAC8, HLF, HSF4, IKZF2, IRF3, JDP2, KLF11, KLF16, KLF3, LTF, MAFG, MAFK, MSC, MTA3, MXI1, MYB, NR2C1, NR2F6, OTP, OVOL1, PHOX2A, POU2AF1, POU2F2, POU2F3, POU3F1, RFX5, RUNX3, SOX8, SOX9, SP1, SP6, SPIB, SPIC, STAT6, TBX3, TFAP2C, TFCP2L1, TFF3, ZBTB24, ZBTB7A, ZNF281, ZNF410, ZNF471, ZNF585A

Column: 41467_2025_62523_MOESM11_ESM.xlsx-Fig_6h_bottom-Unnamed_12
Genes (83): ASCL1, ATF7, ATOH1, ATOH8, BARHL1, BCL11A, BPTF, CDC5L, CEBPG, EGR4, ESRRG, FANK1, FOXG1, FOXI1, FOXJ3, GPD1, HLX, HMGB3, IRX2, KDM5A, KLF13, KMT2A, LEF1, LHX3, MAFA, MEF2A, MEF2C, MEF2D, MYF6, MYOD1, MYOG, NEUROD1, NEUROD2, NFE2L1, NFYB, NHLH1, NKX2-2, NKX6-2, NPDC1, NR2F2, NR2F6, NR6A1, PAX2, POU2F1, POU2F3, POU4F1, POU4F3, PURA, RARA, RCOR1, RFX3, RUNX1, SHOX2, SIX4, SMAD9, SNAI1, SNAI2, SOX11, SOX2, SOX4, SOX9, SP5, SREBF2, STAT5B, TAF1, TBL1XR1, TCF3, TEAD2, TEAD4, TFAP4, TFCP2, TFDP2, TFF3, UBTF, WRNIP1, ZEB1, ZFX, ZHX3, ZNF143, ZNF410, ZNF677, ZNF836, ZNF91

Column: 41467_2025_62523_MOESM11_ESM.xlsx-Fig_7c-e-TradeSeq_patternTest_global_results_in_induced_cells
Genes (1430): ABCA1, ABCA12, ABRACL, ACADL, ACADVL, ACAT2, ACKR3, ACO1, ACOT7, ACP3, ACSL1, ACSL3, ACSM3, ACTA1, ACTA2, ACTB, ACTC1, ACTG1, ACTG2, ACTN1, ACVR1C, ACYP2, ADA, ADAM28, ADAMTS1, ADAMTS18, ADAMTS19, ADAMTS2, ADAMTS5, ADAMTS6, ADAMTS9, ADAMTSL3, ADARB2, ADCY2, ADGRF1, ADGRG2, ADM, ADRB2, ADSS1, AEBP1, AFAP1L1, AFAP1L2, AGR2, AGR3, AHNAK2, AIF1L, AKAP12, AKR1B10, AKR1C1, AKR1C2, ALCAM, ALDH1A3, ALDH3A2, ALDOA, ALDOC, AMER2, AMOT, AMOTL2, ANGPT1, ANGPT2, ANGPTL2, ANGPTL4, ANKRD1, ANKRD29, ANKRD33B, ANKRD65, ANLN, ANOS1, ANXA1, ANXA2, ANXA3, ANXA5, AOPEP, APCDD1, APLN, APLP1, APLP2, APOBEC3B, APOE, AQP3, AQP5, ARC, AREG, ARG2, ARHGAP26, ARHGAP28, ARHGAP29, ARHGAP42, ARHGAP6, ARID5B, ARL4A, ARL4C, ARL4D, ARRB1, ARSJ, ARTN, ASAH1, ASB9, ASS1, ATF3, ATF5, ATG9B, ATOX1, ATP10B, ATP12A, ATP1B1, ATP1B2, ATP6V0E2, ATP6V1B1, AURKB, AUTS2, B2M, B3GALT5, B3GNT3, BAMBI, BARX1, BARX2, BASP1, BCAM, BCAT1, BCHE, BCL3, BDNF, BEND5, BGN, BHLHE40, BIRC5, BMP3, BMP4, BMP8A, BNIP3, BST1, BST2, BTG2, BZW1, C11orf96, C12orf56, C12orf75, C14orf93, C17orf58, C19orf33, C1QL1, C1QL4, C1QTNF12, C1QTNF3, C1R, C1S, C1orf116, C20orf204, C2CD4B, C9orf78, CA2, CA8, CA9, CACNB4, CADM1, CALB2, CALD1, CALML4, CALY, CAMK1D, CAPG, CAPN6, CAPS, CARHSP1, CAST, CAV1, CAV2, CAVIN1, CBFA2T3, CBX4, CCDC3, CCDC80, CCKBR, CCL19, CCL2, CCL25, CCN1, CCN2, CCNA2, CCNB2, CCND1, CCND2, CCNO, CD24, CD274, CD302, CD36, CD44, CD55, CD74, CD83, CD8A, CD8B2, CD9, CDA, CDC20, CDC42EP3, CDC42EP5, CDCA7, CDH11, CDH13, CDH2, CDH23, CDH24, CDH3, CDH6, CDH7, CDH8, CDK1, CDK2AP2, CDKL5, CDKN1A, CDKN1C, CDKN2A, CDKN2AIP, CDKN2B, CDT1, CEBPA, CEBPD, CEL, CENPA, CENPE, CENPF, CENPK, CENPP, CENPU, CENPV, CENPW, CFB, CFL1, CGNL1, CHAC1, CHCHD10, CHGB, CHL1, CHST9, CIMAP1B, CITED1, CITED2, CITED4, CKB, CLDN1, CLDN10, CLDN3, CLDN4, CLDN6, CLDN7, CLDN8, CLDN9, CLEC2L, CLIC5, CLIC6, CLSPN, CLSTN2, CLTB, CLTC, CLU, CMTM8, CMYA5, CNMD, CNN1, CNN2, CNN3, CNR1, CNTFR, CNTN1, CNTN5, CNTNAP2, COL11A1, COL11A2, COL12A1, COL13A1, COL14A1, COL16A1, COL17A1, COL19A1, COL1A1, COL1A2, COL21A1, COL25A1, COL27A1, COL2A1, COL3A1, COL4A1, COL4A2, COL5A1, COL5A2, COL6A1, COL6A2, COL6A3, COL8A1, COL8A2, COL9A2, COL9A3, COMT, COPZ2, COTL1, CP, CPA4, CPE, CPM, CPNE2, CPVL, CPXM1, CPXM2, CPZ, CRABP1, CRABP2, CREB3L1, CREB5, CRIM1, CRIP1, CRIP2, CRYAB, CRYGS, CSRP1, CSRP2, CST3, CSTB, CTHRC1, CTNNA2, CTSC, CTSL, CTSV, CTXN1, CXCL12, CXCL14, CXCL17, CXCL2, CXCL6, CXXC5, CYBA, CYBRD1, CYP1A1, CYP1B1, CYP26B1, CYP27A1, CYP2W1, DAB1, DACH1, DACT1, DAPL1, DBI, DBN1, DBP, DCN, DDAH2, DDIT4, DDIT4L, DDR1, DEGS2, DEPDC1B, DHCR24, DHCR7, DHRS2, DIAPH2, DIAPH3, DIPK1A, DIPK1C, DKK1, DKK3, DLGAP5, DLK1, DLK2, DLL1, DLL4, DLX4, DMRT2, DNER, DOCK10, DOCK8, DOK5, DPP6, DPYSL3, DSC2, DSC3, DSEL, DSP, DST, DTL, DTNA, DUSP1, DUSP14, DUSP2, DUSP23, DUSP4, DUSP5, DUSP6, DYSF, E2F5, ECRG4, EDIL3, EDN1, EDN2, EDN3, EDNRA, EEF1A2, EFEMP1, EFNB2, EGFL6, EGFR, EGLN3, EGR1, EGR2, EHD3, EHF, EIF4EBP1, ELF3, ELF5, ELFN1, EMID1, EMILIN2, EMP3, ENAH, ENC1, ENO1, ENO2, ENPEP, ENPP1, ENTPD8, ENTREP1, EPAS1, EPCAM, EPN3, EPS8L2, EPSTI1, ERRFI1, ESPN, ETFB, ETHE1, ETNK1, ETS2, EVA1A, EXPH5, EYA2, EYA4, F2RL1, F3, FABP3, FABP5, FABP7, FADS1, FADS2, FAM107A, FAM124A, FAM162A, FAM241A, FAM50A, FAS, FBLN1, FBLN2, FBLN7, FBN2, FBXO2, FBXO32, FDFT1, FGF11, FGF12, FGF13, FGF18, FGF19, FGF9, FGFR2, FGFR3, FHIT, FHL1, FHL2, FIBIN, FILIP1L, FJX1, FLNA, FLNB, FLRT2, FLRT3, FLT1, FMN1, FN1, FOS, FOSB, FOXA1, FOXA2, FOXC1, FOXE1, FOXF2, FOXG1, FOXI2, FOXM1, FOXQ1, FREM2, FRMD1, FRMD4A, FRMPD4, FRZB, FSCN1, FST, FSTL1, FSTL5, FTL, FXYD1, FXYD5, FZD2, FZD5, FZD9, G0S2, GABARAPL2, GABRA1, GABRB2, GABRP, GADD45A, GADD45B, GADD45G, GAL3ST3, GALNT11, GALNT18, GAMT, GAPDH, GAS1, GAS2, GAS6, GATA3, GBP1, GBP2, GCHFR, GCNT1, GDF15, GDPD3, GEM, GFOD1, GFRA1, GGA2, GGH, GGT5, GINS2, GIPC3, GJA1, GJB2, GJB6, GLI3, GLRX, GLUL, GNG11, GOLM1, GPC3, GPC4, GPC5, GPCPD1, GPER1, GPHN, GPM6A, GPR153, GPRC5A, GRAMD2B, GREM2, GREP1, GRHL3, GRIK1, GSN, GSTA1, GSTP1, GSTT2B, GUCY1A2, GXYLT2, GYG1, GYPC, H1-0, H1-2, H1-5, H2AC6, H3-3B, H3C2, H4C3, HAGHL, HAPLN1, HAPLN3, HAS2, HBEGF, HDAC4, HDAC9, HERPUD1, HES1, HES4, HES5, HES6, HEY1, HHIP, HIC1, HIF3A, HIPK3, HJURP, HLA-A, HLA-B, HLA-C, HLA-DMA, HLA-DPB1, HLA-DQB1, HLA-DRB1, HLA-DRB5, HMCES, HMCN1, HMCN2, HMGA1, HMGA2, HMGCS1, HOPX, HOXB2, HOXB4, HPGD, HS3ST1, HSPA2, HSPA8, HSPB1, HSPB8, HSPG2, HTRA1, ICAM1, ICAM4, ID1, ID2, ID3, ID4, IDI1, IER2, IER3, IER5, IFI27, IFI27L2, IFI30, IFI6, IFIT1, IFITM1, IFITM2, IGDCC3, IGF1, IGF2, IGFBP2, IGFBP3, IGFBP4, IGFBP5, IGFBP6, IGFBP7, IGFL2, IGFN1, IGSF3, IL13RA1, IL1A, IL1R1, IL32, IL36RN, IL6ST, INA, INHBA, INPP1, INPP5D, INSIG1, IQGAP2, IQSEC3, IRF1, IRF6, IRS4, IRX1, IRX2, IRX3, IRX4, IRX6, ISG15, ISL2, ISYNA1, ITGA2, ITGA4, ITGA6, ITGAV, ITGB4, ITGB6, ITIH5, ITM2B, ITM2C, ITPR2, ITPRID2, JAG1, JAG2, JAK1, JPT1, JUNB, KANK4, KAZALD1, KCNA5, KCNC3, KCNE5, KCNG1, KCNJ15, KCNJ16, KCNJ5, KCNMA1, KCNN3, KCNQ4, KCTD12, KHDRBS2, KIAA1549, KIF12, KIF14, KIF1A, KIF20A, KIF23, KIF26B, KIF4A, KIFC1, KISS1R, KITLG, KLC3, KLF10, KLF2, KLF4, KLF5, KLHL13, KLHL14, KLK10, KLK6, KLK8, KREMEN2, KRT10, KRT15, KRT17, KRT18, KRT19, KRT4, KRT5, KRT7, KRT8, KRT80, KRT86, KRTDAP, L1TD1, LAMA1, LAMA3, LAMA4, LAMA5, LAMB1, LAMC2, LAPTM4B, LARGE2, LAYN, LBH, LCN2, LEF1, LEPR, LFNG, LGALS1, LGALS14, LGALS3, LGALS3BP, LGI1, LGR6, LHFPL6, LIFR, LIMA1, LIMCH1, LMCD1, LMO1, LMO2, LMO7, LMTK3, LNPK, LOX, LPAR6, LRAT, LRRC17, LRRN1, LRRN3, LSAMP, LSS, LTBP1, LTBP3, LTBP4, LY6H, LY75, LYPD1, LYPD2, LYPD3, LYPD6B, MAB21L4, MAF, MAFB, MAFF, MAL2, MALL, MAP1B, MAP2, MAP3K7CL, MAP4K4, MAP7D2, MAPK4, MARCKSL1, MAST4, MATN2, MB, MBNL2, MCAM, MCM6, MCM7, MCUB, MDK, MEOX1, MEST, METRN, METRNL, MFAP2, MFAP4, MFAP5, MFGE8, MFSD12, MGAT4C, MGST1, MINK1, MISP3, MKI67, MMP10, MMP2, MMP9, MNMIP1, MPC2, MPZL2, MSLN, MSN, MSRB2, MT-ND4, MT1E, MT1X, MT2A, MTHFD2, MTSS2, MTUS1, MUC1, MUC15, MUC16, MUC20, MUC3A, MUC4, MX1, MXD4, MXRA5, MXRA8, MYBL2, MYBPC2, MYC, MYCN, MYH14, MYH9, MYL6, MYL7, MYL9, MYLK, MYO1C, MYO1E, NAALADL2, NABP1, NCAM1, NCAM2, NCKAP5, NCOA7, NDC80, NDNF, NDRG1, NDRG2, NECAB1, NECTIN1, NECTIN4, NEDD9, NEFL, NEFM, NEK2, NELL1, NENF, NEO1, NES, NEURL2, NFE2L3, NFIA, NFIX, NFKB1, NFKBID, NFKBIZ, NGF, NHERF1, NIBAN1, NIBAN2, NICOL1, NID2, NKAIN4, NMB, NOG, NOL3, NOTCH3, NPNT, NPPC, NPR3, NPTX2, NPY, NPY1R, NQO1, NR2F1, NR2F2, NR3C1, NR4A1, NR4A2, NR4A3, NRARP, NREP, NRIP1, NRK, NRN1, NRP2, NRXN1, NSG1, NSMAF, NT5DC2, NTNG1, NTRK2, NUAK1, NUAK2, NUDT4, NUPR1, NXN, NXPH4, OLFM1, OLFM2, OLFM3, OLFML2A, OLFML2B, OLFML3, OPRK1, OSMR, OSR1, OTOGL, OTX1, OXCT1, OXTR, P2RX2, P3H2, P4HA1, P4HA2, PALLD, PALM2AKAP2, PALMD, PAMR1, PARM1, PARP14, PASK, PAX1, PAX9, PCDH17, PCDH18, PCDH19, PCDH7, PCDH9, PCLAF, PCMTD1, PCSK1N, PCSK6, PCSK9, PDE1A, PDE1C, PDGFA, PDGFC, PDGFD, PDLIM1, PDLIM2, PDLIM3, PDLIM4, PDZD2, PDZD7, PDZRN3, PDZRN4, PEG10, PEMT, PENK, PERP, PFKFB3, PFKFB4, PFKP, PGAM1, PGAM2, PGF, PGK1, PHACTR2, PHGDH, PHLDA1, PHLDA2, PHYHIPL, PIF1, PIK3IP1, PIK3R1, PIM1, PIMREG, PITHD1, PITRM1, PITX1, PITX2, PKDCC, PKMYT1, PKP2, PKP3, PLA2R1, PLAAT1, PLAC8, PLAT, PLAU, PLAUR, PLCD1, PLD1, PLD5, PLEC, PLEK2, PLEKHA5, PLEKHH3, PLGRKT, PLIN2, PLK2, PLK5, PLLP, PLOD2, PLP1, PLP2, PLPP2, PLPP3, PLPP4, PLPPR3, PLTP, PLXDC1, PMAIP1, PMEL, PMEPA1, PNCK, PNMA8A, PNMA8B, PNOC, PODN, POFUT4, POMC, POPDC1, POSTN, POU2F2, POU3F1, PPDPF, PPL, PPP1R14B, PPP1R14C, PPP1R1B, PPP1R2, PPP2R2B, PPP2R2C, PRAP1, PRH1, PRR15L, PRRX2, PRSS16, PRSS22, PRSS23, PRSS35, PRTG, PSAP, PSAT1, PSD2, PSIP1, PSMB10, PSMB5, PSMB8, PSRC1, PTCH1, PTCHD1, PTGDS, PTGES, PTGS2, PTH1R, PTMS, PTN, PTPN13, PTPRF, PTPRZ1, PXK, RAB11FIP1, RAB3IL1, RAB42, RAC2, RAI14, RALYL, RARRES2, RASD1, RASEF, RASSF5, RASSF6, RBMS3, RBP1, RCAN1, RELB, RETREG1, RFLNA, RGCC, RGS10, RGS16, RGS2, RGS9, RHBDL1, RHOB, RHOBTB3, RHOQ, RHOV, RIGI, RMI2, RND3, RNF213, ROBO2, RPL10, RPL30, RPLP0, RPS23, RPS27, RPS3, RRAS, RRBP1, RRM2, RSPO3, RTN4RL2, RUBCNL, S100A10, S100A11, S100A13, S100A14, S100A16, S100A2, S100A4, S100A6, SACK1D, SALL4, SAMD11, SAMD5, SAT1, SBSPON, SCARA3, SCD, SCD5, SCEL, SCG5, SCN3B, SCUBE3, SCX, SDK1, SELENOM, SELENOP, SEMA3A, SEMA3C, SEMA3D, SEMA3E, SEMA3F, SEMA4B, SEMA6A, SEPTIN11, SERPINA1, SERPINB1, SERPINB7, SERPINE1, SERPINE2, SERPINF1, SERPING1, SESN3, SFN, SFRP1, SFRP2, SGK1, SH3BP1, SH3PXD2A, SHD, SHH, SHISA2, SHMT2, SHROOM3, SIX1, SIX2, SIX3, SLC12A2, SLC16A3, SLC1A4, SLC1A5, SLC1A6, SLC20A1, SLC25A25, SLC25A48, SLC27A6, SLC2A1, SLC2A3, SLC34A2, SLC36A1, SLC38A2, SLC39A2, SLC39A8, SLC40A1, SLC46A1, SLC4A4, SLC6A1, SLC6A8, SLC7A2, SLC7A5, SLCO2A1, SLCO3A1, SLCO5A1, SLIT3, SLITRK4, SLITRK6, SMIM10, SMIM5, SMOC1, SMOC2, SMPDL3A, SMTNL2, SNAI2, SNCG, SNX29, SOCS1, SOCS2, SOCS3, SOD3, SORBS2, SOSTDC1, SOX15, SOX2, SOX21, SOX4, SOX6, SOX7, SOX9, SPARC, SPARCL1, SPCS3, SPHK1, SPINK5, SPNS2, SPOCK1, SPOCK2, SPOCK3, SPON2, SPRY2, SPX, SQLE, SQSTM1, SREBF1, SRGAP2B, SRGAP3, SSPN, SSTR2, ST6GAL2, ST6GALNAC2, STAC, STARD9, STAT3, STC1, STMN1, STOM, STXBP6, SUGCT, SULF1, SULF2, SULT1A1, SULT2B1, SUSD6, SYBU, SYK, SYNDIG1, SYNE1, SYNM, SYNPO2, SYT1, SYTL1, TAC1, TAC3, TACSTD2, TAGLN, TAGLN2, TAP2, TAPBP, TBC1D2B, TBX1, TCEA3, TCERG1L, TCF4, TCIM, TESC, TFAP2A, TFAP2B, TFF3, TFPI2, TGFB1I1, TGFB2, TGFBI, TGFBR3, TGFBR3L, TGM2, THBS1, THBS2, THSD4, THSD7A, THY1, TIMP1, TIMP2, TIMP3, TINAGL1, TINCR, TK1, TKT, TLN2, TM4SF1, TMEFF1, TMEFF2, TMEM130, TMEM154, TMEM158, TMEM176A, TMEM176B, TMEM178A, TMEM255A, TMEM265, TMEM40, TMEM45B, TMEM97, TMEM98, TMPRSS4, TMSB10, TMSB15A, TMSB4X, TNC, TNFAIP2, TNFRSF12A, TNFRSF14, TNFRSF19, TNFRSF21, TNFSF15, TNMD, TNNC1, TNNI1, TNNT1, TNNT2, TNNT3, TNS1, TOP2A, TOX3, TP53I3, TP63, TPBG, TPI1, TPM1, TPM2, TPM4, TPPP3, TRDN, TRH, TRIB1, TRIB3, TRIM55, TROAP, TRPC6, TSC22D1, TSC22D3, TSHZ2, TSPAN1, TSPAN12, TSPO, TSTD1, TTK, TTN, TTYH1, TUBA1A, TUBA1C, TUBA4A, TUBB, TUBB2A, TUBB2B, TUBB3, TUBB4B, TUBB6, TYMP, TYMS, TYRO3, UBA7, UBE2C, UBE2T, UCHL1, UCP2, UHRF1, UNC5D, UPK1B, UPK2, UPK3B, UPP1, VASH2, VAV3, VCAN, VEGFA, VEPH1, VGLL1, VGLL2, VGLL3, VIM, VIPR1, VIPR2, VIT, VPS13A, VSIG2, VSIR, VTCN1, WARS1, WASF1, WDR25, WFDC2, WNT11, WNT2, WNT3, WNT4, WNT6, WNT7A, WSB1, XBP1, YPEL3, ZC3H12A, ZFHX4, ZFP36, ZFP36L2, ZNF469, ZNF503, ZNF703, ZNF750, ZNRF1
